Paper: PMC6527873
Gene lists read by software from the paper's tables and supplementary files (Rummagene). Names were converted to human gene symbols, whatever the organism studied; row order is not kept.

Column: Table_4.DOCX-0-Gene
Caption: average of five mutations per case in pCR, and six in pIR (Figure 1B, **Table S4**)  Click here for additional data file
Genes (50): ARF1, BMPR1A, COL11A1, ERBB2, CCND1, FLT1, MTHFR, FBXW7, EGF, MAP2K1, MYC, AR, APC, ABCC1, JUN, KRAS, ABCG2, RAD51C, TYMS, MTOR, ALK, SCG5, DICER1, NF1, MUTYH, RYR3, MSH6, IDH1, MMP1, ERBB4, IGF1R, DNMT3A, TP53, FGFR2, HGF, ERBB3, ATM, PIK3CA, MLH3, PTEN, POLE, MLH1, BRIP1, FLT4, EZH2, POLD1, BRAF, WNT1, RAD51B, SMAD4

Column: Table_1.DOCX-0-Genes
Caption: pathway and five MMR genes (SureSelectXT Custom Panel, Agilent Technologies, Inc., Santa Clara, CA) (**Table S1**)  Click here for additional data file
Genes (86): JAK1, PIK3CA, IDH2, PLCB3, PPARG, KRAS, JUN, VEGFA, ABCC1, MTHFR, NF1, ESR1, HGF, HRAS, EGFR, AKT1, CDH1, EREG, HSPH1, FLT1, FBXW7, MTOR, STK11, DNMT3A, MEN1, POT1, TP53, ARF1, FOXL2, MYC, TGFA, EGF, GNA11, VHL, DNMT3B, FLT3, CDKN2A, RET, SCG5, AREG, FGFR2, FOXO1, NRAS, MET, ALK, MMP13, MUTYH, DICER1, FGFR1, FGF1, TYMS, COL11A1, CCND1, KIT, ERBB3, ABCG2, EPCAM, NOTCH1, GNAQ, BRAF, SMAD4, MAP2K1, FLT4, STAT3, ERBB4, MMP1, IGF1R, WNT1, CTNNB1, IGF1, CHEK2, POLE, BMPR1A, ERBB2, GALNT12, RB1, PAX8, GREM1, EZH2, RYR3, APC, MMP12, PTEN, KDM4C, AR, IDH1
